Paper: PMC4863347
Gene lists read by software from the paper's tables and supplementary files (Rummagene). Names were converted to human gene symbols, whatever the organism studied; row order is not kept.

Column: 13326_2016_Article_64.nxml--Target_gene
Caption: that should not have been filtered out. More such examples are demonstrated in Table **6**  An example set of publications correctly/incorrectly filtered by “drug resistance”IRF4ARID3BSGPL1ESRRAPAFAH1B1ETS1TTPADVL3THEMIS2VTCN1WDR5ETV6TAZIL6RDPH2BTG2CYP24A1LIN28ATRPS1CSNK2A1TP53INP1GPC6DICER1
Genes (32): ABCC5, ARID3B, BAG4, BAK1, CIAPIN1, CYTH1, DDX54, DPH2, DTNB, EIF4EBP1, FOXQ1, FUT4, GPC6, HSPB2, LIMK1, LIN28A, MAP3K10, MBD1, MCL1, MKNK2, MYO18A, NCOR2, PRDM1, SGPL1, SIRT7, SLC38A9, SLC7A1, SULT4A1, THEMIS2, TP53INP1, TTPA, ZBTB7A

Column: 13326_2016_Article_64.nxml--Gene_symbol
Genes (22): ARID3B, BTG2, CSNK2A1, CYP24A1, DICER1, DPH2, DVL3, ESRRA, ETS1, ETV6, GPC6, IL6R, IRF4, LIN28A, PAFAH1B1, SGPL1, THEMIS2, TP53INP1, TRPS1, TTPA, VTCN1, WDR5
